Paper: PMC5479827
Source: Rummagene, which extracts columns of genes from supplementary tables. Genes are given as human symbols even where the study used another organism, and not in the table's order.

Column: 41598_2017_Article_3478.nxml--Symbol
Caption: of 8 cytokine genes and TGFB1 was significantly upregulated in the LC group (Table **2**)  Differentially expressed genes encoding interleukins, transforming growth factors and chemokinesIL22IL19IL1BIL26IL33LOC102170310LOC102181154CXCL8CX3CL1CXCL11LOC102174969CXCL14TGFB1RDH13ALDH1A3ALDH16A1ALDH4A1ALDH1A1
Genes (15): ALDH4A1, IL33, ALDH1A1, CX3CL1, TGFB1, IL22, CXCL8, IL1B, CXCL11, ALDH16A1, CXCL14, RDH13, IL26, IL19, ALDH1A3

Column: 41598_2017_3478_MOESM1_ESM.docx-4-Neighbor
Caption: The abundances of all of the genera in both groups are shown in Table **S2**  Supplementary Info File
Genes (11): ETV6, EFNB1, ARHGAP35, FLOT2, EWSR1, EXTL3, GBGT1, JUNB, CBLC, EFNA5, DNAJC5

Column: 41598_2017_3478_MOESM1_ESM.docx-5-Neighbor
Caption: The abundances of all of the genera in both groups are shown in Table **S2**  Supplementary Info File
Genes (12): NOTCH3, PTPRF, LLGL2, MRI1, ADORA2B, CCL25, SF3A1, MYH9, MCM5, PTPRJ, NFKBIA, MAP3K4
